Paper: PMC5408450
Gene lists read by software from the paper's tables and supplementary files (Rummagene). Names were converted to human gene symbols, whatever the organism studied; row order is not kept.

Column: 13046_2017_533_MOESM1_ESM.csv--GeneSymbols
Genes (27): ATAD2, SLK, SYNE2, CHML, THOC2, ATP5F1E, TAF9B, WASHC4, SMC2, DNAJC10, CENPF, RGPD8, NIPBL, ARHGAP18, PIK3C2A, BAZ1A, SMC3, TMTC3, RANBP2, ASPM, AQR, SLC16A6, HLTF, AGL, OSBPL8, LRPPRC, KTN1
